Source: Rummagene, which extracts columns of genes from supplementary tables. Genes are given as human symbols even where the study used another organism, and not in the table's order.

Genes (6): ACTB RB1 GAPDH CCNE1 BRCA1 HPRT1
Column: ccr-23-3552_supplementary_table_s9_suppst9.xlsx-Primers-Supplementary_Table_S9_Primers_used_in_this_study

Paper: PMC11325151
